Gene lists read by software from the paper's tables and supplementary files (Rummagene). Names were converted to human gene symbols, whatever the organism studied; row order is not kept.

Genes (1450): AASDHPPT ABCA12 ABCA8 ABCB4 ABCC1 ABCF2 ABCG4 ABHD17B ABHD17C ABHD4 ABT1 ABTB2 ACAD10 ACADVL ACAP3 ACBD5 ACOT11 ACOT12 ACOX1 ACSM2A ACSM2B ACSS3 ACTR3C ACY3 ADAM18 ADAM2 ADAM33 ADAM8 ADAMTS4 ADAMTS7 ADAT3 ADCY1 ADCY5 ADCY7 ADGRD1 ADGRG3 ADGRL2 ADGRL4 ADIG ADIPOR2 ADNP ADORA2A ADORA2B AFMID AGAP1 AGAP6 AGK AGPAT3 AHCTF1 AIG1 AKAP8 AKR1B1 AKT1S1 AKTIP ALG14 ALG3 ALKBH6 AMIGO1 AMOTL2 AMY2A ANAPC1 ANKRD18A ANKRD30A ANKRD31 ANKRD36 ANKRD36C ANKS1B ANO3 ANTXRL AP1AR AP1G2 AP2B1 AP3S2 APBA3 APBB3 APCDD1L APOBEC3A APOC3 APOL4 AQP10 AQR ARFGEF1 ARFGEF2 ARHGAP10 ARHGAP11A ARHGAP33 ARHGAP44 ARHGAP45 ARHGEF10L ARID2 ARID5B ARK2C ARL10 ARL16 ARMCX5 ARMCX6 ARMH4 ARPC2 ARRB2 ARVCF ASAH2B ASAP2 ASB16 ASPM ASXL3 ATCAY ATF2 ATG16L2 ATG4D ATM ATOSA ATP1A1 ATP1B1 ATP5MK ATP6V0A2 ATP6V0E2 ATP7A ATR B3GNT6 B4GALNT3 BACH1 BAIAP2L2 BAIAP3 BARX2 BAX BAZ2B BBOF1 BBS5 BCAM BCAN BCL2L11 BCL3 BHLHE40 BICD2 BIRC6 BLOC1S1 BLTP3A BMP15 BMPR2 BNC2 BNIP2 BPIFA1 BPIFA3 BPIFB2 BRAF BRCA1 BRCA2 BRD1 BRINP2 BRIP1 BRWD1 BRWD3 BTBD8 BTN3A1 BTN3A2 BUB1B C10orf67 C10orf71 C11orf58 C11orf65 C11orf68 C12orf42 C16orf96 C18orf21 C1GALT1 C1QB C1QL3 C1QTNF5 C2CD2 C2CD4B C2orf15 C3orf49 C6orf62 CA11 CABP2 CACNA1C CACNA1H CACNB1 CADPS CAGE1 CALR CARD16 CARD6 CASZ1 CATSPER1 CATSPERB CATSPERD CBARP CBFB CCDC116 CCDC13 CCDC141 CCDC166 CCDC175 CCDC178 CCDC191 CCDC39 CCDC47 CCDC62 CCDC69 CCDC77 CCDC87 CCIN CCL8 CCNE1 CCNT2 CCP110 CCT2 CCT6A CD1C CD276 CD2BP2 CD34 CD3D CD5L CD81 CD8B CDC25B CDC25C CDC26 CDC42 CDH11 CDH13 CDH16 CDHR5 CDIP1 CDIPT CDK13 CDK17 CDK5RAP1 CDKN1A CDKN1C CDON CDRT15 CEBPE CELSR1 CEMIP CENATAC CENPL CENPU CEP162 CEP170B CEP350 CER1 CFAP45 CFAP92 CFHR1 CFTR CHEK2 CHP1 CHRNA4 CHRNA6 CHRNG CHSY3 CIAO2B CIB1 CIB4 CIC CIDEC CILP2 CIMIP2B CIMIP2C CISD3 CIT CITED2 CKAP2 CKMT1A CLASRP CLCA1 CLDN2 CLDND1 CLEC16A CLRN1 CLRN2 CLSPN CLTCL1 CMSS1 CNIH1 CNN2 CNOT12 CNST CNTN1 CNTN5 COA1 COASY COG4 COG5 COG8 COL11A1 COL12A1 COL15A1 COL1A1 COL1A2 COL3A1 COL4A3 COL5A1 COL8A2 COLQ COPS7B CORO7 CORO7-PAM16 COX19 CPM CPN2 CPO CPSF1 CREB3L1 CRLF1 CRTAM CRYAA CRYGD CSF2 CSGALNACT1 CSN3 CSNK1A1 CST6 CST7 CT55 CTNNA2 CTNNA3 CXCR4 CYB5R4 CYBC1 CYLD CYP11B1 CYP1A2 CYP4F11 CYP7A1 DAGLA DAPK3 DAW1 DAZAP1 DBNL DCAF10 DCAF4L2 DCBLD2 DCC DCHS1 DCLK1 DCTN2 DCTN4 DDIT4L DDX17 DDX21 DDX25 DDX31 DDX49 DDX6 DECR2 DENND11 DENND2A DENND2C DFFA DHRS4L2 DHX15 DHX35 DHX37 DIAPH1 DIDO1 DIO1 DIRAS3 DLGAP3 DMTF1 DMTN DNAH17 DNAJB4 DNAJC12 DNAJC6 DNMT3A DOCK1 DOCK10 DPP7 DPYSL3 DUSP16 DYNC1H1 DYRK1A ECE1 ECE2 EDC4 EEFSEC EFCAB14 EGR1 EHD2 EID1 EIF2B2 EIF3D EIF3K ELAVL4 ELF1 ELFN1 ELMO1 ELOVL2 ELP2 ELP6 EML1 EML3 ENTPD7 ENTR1 EPB41 EPC1 EPHA2 EPHA5 EPM2AIP1 EPO EPOP ERBB2 ERCC4 ERCC5 ERICH3 ESCO1 ESR2 ESRP1 ESRRG EVL EVPL EXOC3L1 EXOC6 EXOSC1 EXT1 EXT2 EYA2 EZH2 F2 F8 FAAP100 FADS2 FAM131A FAM180B FAM209B FAM241B FAM47B FASN FASTKD3 FASTKD4 FAT1 FBRS FBXL7 FBXW10 FCGR3A FCHSD1 FCRL3 FEM1C FERMT3 FFAR1 FGD1 FGF17 FGF23 FGF5 FHAD1 FHIP1A FHOD3 FIBIN FIGN FKBP10 FKBP14 FLT1 FLYWCH1 FMO1 FNDC3A FOXI2 FOXJ2 FRAT1 FREM1 FREM2 FRY FRYL FSBP FSD2 FTH1 FUS FUT2 FXYD6 FYRD1 FZD1 FZD8 GAN GAPDH GARIN3 GATA4 GATAD1 GATAD2B GCLC GCNT3 GDF9 GDPD1 GFM1 GFRA3 GINS4 GIPC3 GIT2 GJD2 GLT8D1 GLUD1 GMPPA GMPS GNAI2 GNGT1 GOLGA4 GOLGA5 GOLPH3L GPAA1 GPATCH2 GPBP1 GPR158 GPR63 GPR83 GRAP2 GREB1L GRIK2 GRIK4 GRIN2A GRK5 GRN GSTA1 GSTO1 GTF2E1 GUCY2F GUK1 GZMH H1-7 H2AC6 H3-5 H3C13 H4C4 HAPSTR1 HAS3 HAUS4 HAUS7 HBB HBG2 HDAC6 HDAC8 HDAC9 HDHD2 HECTD3 HECW2 HERC1 HES1 HEY2 HIC2 HIVEP3 HLA-DMA HNF1A HNRNPH3 HNRNPLL HNRNPUL1 HRNR HS3ST3A1 HSDL2 HSP90B1 HSPB8 HTR1A HTR3E HYOU1 IARS1 ICAM2 IDUA IFI35 IFNAR2 IFNG IFNGR2 IFRD1 IFRD2 IFT20 IGHMBP2 IGSF8 IL12RB1 IL16 IL27RA IL36RN IL5 IL6 IL7R IMPG1 INHBE INKA1 INO80 INPP5F IP6K2 IP6K3 IPO4 IRF1 IRGC IRGM IRS2 IRX6 ISLR2 ISM1 ISM2 ISY1-RAB43 ISYNA1 ITGA10 ITGA5 ITPA ITPKA ITPR3 IYD JADE1 JCAD JMJD8 JUND KANSL1 KCNG1 KCNMA1 KCNQ5 KCTD8 KHDC4 KHK KIAA1217 KIAA1328 KIAA1958 KICS2 KIF15 KIF1B KIF22 KIF4B KIRREL3 KLF1 KLF12 KLF5 KLHDC3 KLHL17 KLHL2 KLHL27 KLHL31 KLHL35 KLHL38 KLK12 KMT2D KNTC1 KPNB1 KREMEN2 KRT35 KRT39 KRT72 KRT73 KRTAP3-1 KRTAP4-2 KRTAP6-2 KRTAP8-1 KRTAP9-1 LAIR2 LAMA3 LAMB4 LAP3 LCE1A LDAF1 LDHD LGALS4 LGI1 LIFR LILRA5 LIMCH1 LIN28B LIPG LMBRD1 LMX1A LONP2 LOXL2 LPIN2 LPL LRRC2 LRRC27 LRRC3C LRRC41 LRRC43 LRRC45 LRRC47 LRRC75B LRRC8A LRRC8E LRRIQ1 LRRTM2 LRRTM4 LSM14B LSP1 LTBP3 LTN1 LY75 LY75-CD302 LY9 LZTFL1 LZTS2 MADD MAGEB2 MAGEF1 MALRD1 MANF MAP1S MAP3K1 MAP3K21 MAPK13 MAPKAPK2 MAPRE1 MARCHF10 MARCHF8 MARCHF9 MAS1 MAST1 MBOAT7 MCM10 MCTP1 MDGA1 MDH1B MED20 MED27 MED28 MED30 MEI4 MEOX2 METAP1 METTL13 MFNG MGAT5B MIA2 MIA3 MIGA1 MKKS MKNK1 MMP9 MN1 MND1 MOBP MORC3 MOV10L1 MPG MPHOSPH8 MPI MPRIP MROH2A MROH6 MROH8 MRPL27 MRPL3 MRPL30 MRPL36 MRPL9 MRPS26 MS4A5 MSH2 MSH5 MTARC1 MTERF3 MTG1 MTHFD1 MTMR3 MTRR MTSS2 MUC16 MUC20 MUC3A MUC6 MVD MXRA5 MYB MYCN MYH1 MYH11 MYH13 MYH2 MYH7B MYO15A MYO1D MYO7B MYOZ1 MYPOP MYRFL MZF1 NAA40 NADK NAPRT NAPSA NBAS NBEAL2 NCAPH NCAPH2 NCBP1 NCF1 NCKIPSD NCLN NDFIP1 NDUFA2 NDUFS7 NEB NECAP2 NECTIN1 NEK2 NEMF NFATC2IP NFE2 NFIC NFYA NHERF2 NHLH1 NHSL2 NID1 NISCH NIT1 NKAIN1 NKTR NKX2-8 NLK NLRP4 NLRX1 NMB NME2 NME6 NMRK1 NOB1 NOL7 NOMO1 NOP53 NOP58 NOPCHAP1 NOS1 NOTCH3 NOTCH4 NPAS4 NPC1L1 NPLOC4 NPR3 NPRL2 NQO1 NR5A1 NRDE2 NRG4 NRIP1 NRXN2 NSFL1C NSUN3 NTM NTNG1 NTSR2 NUDT5 NUFIP2 NUP50 NUTF2 NXPE2 OAS2 OAZ3 OBI1 OBP2B OLFM1 OMG OPN1SW OPRD1 OPRK1 OR10G6 OR13A1 OR2AK2 OR4B1 OR4C15 OR4C3 OR4C46 OR4K1 OR4M1 OR4N2 OR51S1 OR52M1 OR5D18 OR5M3 OR5M9 OR5T1 OR5T2 OR6Y1 OR8B12 OR8H2 ORC5 OTP OTUD5 OXA1L P3H4 P4HB PAQR7 PARP10 PATL1 PAX1 PAX5 PBDC1 PBRM1 PCDHAC2 PCDHB7 PDCD10 PDE6C PDE7A PDE7B PDHA1 PEAK1 PECR PELI3 PERM1 PEX11G PEX14 PEX16 PEX39 PEX6 PEX7 PFDN4 PFN3 PGR PHB2 PHF10 PHF21A PHF21B PHF8 PHIP PHLDB2 PHLPP1 PHTF2 PHYHD1 PI16 PIANP PIAS4 PID1 PIEZO2 PIGX PIK3C2B PIK3CD PILRB PIP4P1 PIP5K1B PKD1L1 PKDREJ PLA2G2F PLA2G4E PLAUR PLCL2 PLCXD2 PLEKHG1 PLEKHG3 PLEKHG5 PLK2 PNISR PODXL2 POF1B POLD3 POLE POLR2D POLR3D POM121L12 POT1 POU2F1 PPFIA4 PPIC PPIP5K2 PPL PPM1D PPP1CC PPP1R7 PPP1R9B PPP4R3B PPRC1 PPT1 PRDM15 PRELID1 PREPL PRICKLE2 PRKCG PRKDC PRLH PROZ PRPF19 PRPF38B PRR14L PRR18 PRRC2B PRRT1 PRSS56 PRUNE1 PRUNE2 PSAPL1 PSAT1 PSMA2 PSMA3 PSMB5 PSMB6 PSMB8 PSMD2 PSMD9 PSPN PTCRA PTGES3L PTGES3L-AARSD1 PTMA PTPN7 PTPRJ PTPRU PWWP3B PYCR1 QSOX1 RAB25 RAB31 RAB3C RABL6 RAC3 RAD17 RAD21 RAD51AP1 RAD54L2 RALGPS1 RANBP10 RAPGEF2 RAPGEF5 RAPGEFL1 RASAL3 RASEF RASGEF1C RB1CC1 RBFA RBM12 RBM12B RBM42 RCHY1 RCN1 RCOR3 RDH8 REC8 RECK RELCH RELN RELT REST RETSAT RFK RFLNB RFWD3 RFX6 RGL2 RGL4 RGS16 RHBDD3 RHCG RIC1 RIMBP3 RIMS2 RING1 RMDN2 RNF113B RNF125 RNF144A RNF170 RNF19A RNF2 RNF39 ROBO2 ROM1 RPL10A RPL10L RPL17 RPL17-C18orf32 RPL5 RPP30 RPRML RPS6KL1 RPSA2 RRBP1 RSPH14 RSPH6A RSPRY1 RTKN RUSC2 RWDD2B RXFP4 RYR2 SACK1B SACK1H SACM1L SALL1 SAMD9L SAXO1 SAXO5 SC5D SCAMP3 SCARF1 SCARF2 SCG5 SCN10A SCN11A SCN2A SCN3A SCN4A SCN5A SCOC SCUBE2 SDCBP2 SDCCAG8 SDE2 SDHB SEC14L1 SEC16B SEC23IP SEC24C SEC62 SEMA3D SEMA3E SEMA5A SEPTIN14 SERINC4 SERPINB12 SERPINB13 SERPINB9 SERPINF1 SERPINI2 SESN1 SETD1B SETD5 SETMAR SETX SFTPA1 SGF29 SGSM1 SH2B1 SH2D3A SH3BGRL2 SH3BP5 SH3RF3 SH3TC1 SHCBP1 SHOC1 SIGIRR SIK2 SIK3 SIRAL2 SIRT1 SIRT4 SIVA1 SKIC8 SLA2 SLC12A7 SLC15A3 SLC17A4 SLC20A2 SLC22A1 SLC22A2 SLC22A6 SLC25A19 SLC25A26 SLC25A30 SLC25A31 SLC26A8 SLC27A2 SLC30A4 SLC32A1 SLC35E3 SLC37A1 SLC43A3 SLC49A3 SLC4A4 SLC4A9 SLC60A2 SLC6A11 SLC75A1 SLC7A10 SLC7A6 SLC7A9 SLC9A6 SLCO1B1 SLCO2B1 SLFN12L SLITRK2 SLU7 SMAGP SMARCAL1 SMARCD3 SMC1A SMC3 SMG9 SMIM15 SMTNL2 SMUG1 SNAP47 SNTA1 SNUPN SNX30 SNX9 SOBP SOX17 SOX5 SOX7 SOX9 SP3 SPAG1 SPANXN5 SPARCL1 SPATA24 SPEG SPHKAP SPINK2 SPINK8 SPNS3 SPOCD1 SPOCK1 SPPL3 SPRR1A SPRTN SRCAP SREBF2 SRPRA SSRP1 SSTR2 SSX5 ST18 ST6GALNAC1 ST6GALNAC4 STARD13 STK17B STK38 STMND1 STRN3 STRN4 STX1A STXBP3 STXBP5L SUFU SUMO1 SUN3 SUOX SUSD5 SVIL SWI5 SYF2 SYNGR4 SYNPO SYNPR SYT11 SYT15 SYTL1 TACC2 TADA1 TADA3 TAF11 TAF1A TAF5L TAF6 TAFA1 TANC1 TATDN2 TATDN3 TBC1D2B TBCB TBL3 TBX2 TBXA2R TCEAL9 TCF4 TCHH TCP11 TEAD2 TESK2 TET2 TEX14 TEX2 TEX29 TEX35 TFDP1 TGDS TGFB1I1 THBS2 TICRR TIMCC TIMM10B TIPIN TLR7 TLX1 TMC5 TMEM106B TMEM132B TMEM132C TMEM140 TMEM160 TMEM18 TMEM202 TMEM208 TMEM234 TMEM87B TMEM94 TMOD1 TMPO TMX4 TNFRSF13B TNFRSF17 TNFSF13B TNPO3 TNS4 TOM1L2 TOMM40 TONSL TOP2A TP73 TPBGL TPR TPRN TRDN TREM1 TRIM4 TRIM41 TRIM43 TRIM48 TRIM51 TRIM65 TRIM9 TRIML1 TRIO TRIP6 TROAP TRPA1 TRPC5 TRPT1 TRPV2 TRUB2 TSEN2 TSPAN18 TTC17 TTC4 TTLL1 TTLL7 TTN TUBA3C TUBA3D TUBA4A TUBGCP2 TXN2 TXNDC2 TYSND1 UACA UBE2C UBE2L6 UBE2N UBE4B UBQLN4 UCN UGT1A6 UGT2A1 UGT2A3 UNC5C UNC80 UNK UQCC1 UQCRH URB1 UROS USE1 USH1C USHBP1 USP14 USP2 USP29 USP36 USP37 USP4 USP43 USP47 UTP20 VCPIP1 VGLL3 VILL VIPR2 VPS25 VPS28 VPS51 VPS8 VPS9D1 VRTN VSTM2A VSTM2B VTA1 VWDE WAC WASHC3 WDR37 WRNIP1 XAB2 XCR1 XIRP2 XKR7 YEATS2 YIF1B YIPF3 YIPF4 YIPF7 YLPM1 YPEL2 YRDC ZAR1L ZBED2 ZBED6 ZBP1 ZBTB12 ZBTB34 ZBTB39 ZBTB48 ZC3H10 ZC3H6 ZCCHC10 ZFHX2 ZFHX4 ZFP36L2 ZFYVE1 ZFYVE26 ZHX3 ZMPSTE24 ZNF132 ZNF136 ZNF154 ZNF18 ZNF185 ZNF208 ZNF217 ZNF284 ZNF30 ZNF300 ZNF302 ZNF318 ZNF324 ZNF350 ZNF418 ZNF423 ZNF426 ZNF445 ZNF467 ZNF490 ZNF500 ZNF503 ZNF546 ZNF559 ZNF562 ZNF580 ZNF581 ZNF585A ZNF597 ZNF649 ZNF654 ZNF668 ZNF681 ZNF708 ZNF740 ZNF765 ZNF77 ZNF813 ZNF827 ZNF93 ZNRF4 ZSCAN1 ZSCAN25 ZSCAN4 ZSCAN9 ZSWIM2 ZSWIM8 ZUP1 ZWILCH
Column: 41586_2022_4786_MOESM10_ESM.xlsx-Supplementary_table_6_top_1500-Supplementary_Table_S6_Results_of_dNdScv_analysis_for_the_top_1500_genes_with_most_significant_mutation_burdens
Caption: towards positive selection—this was undertaken gene-by-gene and across all coding genes collectively37 (Supplementary Tables **6**)  Results of dNdScv analysis for the top 1500 genes with most significant mutation burdens

Genes (59): ABL1 ALK ARID1A ARID2 ASXL1 ASXL2 ATRX BAP1 BCOR BRAF CALR CBL CDK4 CDKN2B CEBPA CHEK2 CREBBP CSF3R CTCF DICER1 DNMT3A DNMT3B EED EGFR EP300 ETV6 EZH2 FGFR2 FLT3 GATA2 GNAS H3-3A JAK2 JAK3 KDM6A KRAS MGA MYC NF1 NF2 NFE2L2 NOTCH1 NOTCH2 NSD2 PAX5 PPM1D RAD21 RHOA RUNX1 SETD2 SF3B1 SH2B3 STAG2 STAT3 STAT5A TERT TET2 TP53 WT1
Column: 41586_2022_4786_MOESM9_ESM.xlsx-Sheet1-Unnamed_7
Caption: mutations in the top 17 myeloid driver genes could explain only 10 out of **5**  Variants identified in known myeloid genes in the dataset

Genes (17): ASXL1 BRCC3 CBL CTCF DNMT3A GNB1 IDH1 IDH2 JAK2 KRAS PPM1D PTPN11 SF3B1 SRSF2 TET2 TP53 U2AF1
Column: 41586_2022_4786_MOESM8_ESM.xlsx-Sheet1-Supplementary_Table_S4_Genes_used_as_known_clonal_haematopoiesis_myeloid_malignancy_genes_or_cancer_genes
Caption: possible oncogenic drivers (dashed line) in one of 17 clonal haematopoiesis genes (Supplementary Table **4**)  Genes used as known clonal haematopoiesis, myeloid malignancy genes or cancer genes

Genes (95): ARID1A ASXL1 ATM ATP6AP1 ATP6V1B2 B2M BCL10 BCL2 BCL6 BCOR BCORL1 BRAF CALR CARD11 CBL CCND3 CD58 CD79B CDKN2A CEBPA CREBBP CSF1R CSF3R CUX1 DNMT3A EBF1 EP300 ETNK1 ETV6 EZH2 FBXW7 FLT3 FOXO1 GATA2 GNA13 GNAS GNB1 H1-2 H1-3 H1-4 H1-5 H3-3A IDH1 IDH2 IKZF3 IL7R IRF8 JAK2 KDM6A KIT KMT2C KMT2D KRAS MBD1 MEF2B MPL MYC MYD88 NF1 NOTCH1 NOTCH2 NPM1 NRAS PAX5 PDGFRA PHF6 PIM1 POT1 POU2F2 PPM1D PRDM1 PTEN PTPN11 RAD21 RRAGC RUNX1 SETBP1 SETD2 SF3B1 SMC3 SOCS1 SRSF2 STAG2 STAT3 STAT6 TCF3 TET2 TNFAIP3 TNFRSF14 TP53 U2AF1 WT1 XPO1 ZEB1 ZRSR2
Column: 41586_2022_4786_MOESM8_ESM.xlsx-Sheet1-Unnamed_1
Caption: possible oncogenic drivers (dashed line) in one of 17 clonal haematopoiesis genes (Supplementary Table **4**)  Genes used as known clonal haematopoiesis, myeloid malignancy genes or cancer genes

Genes (719): A1CF ABI1 ABL1 ABL2 ACKR3 ACSL3 ACSL6 ACVR1 ACVR2A AFDN AFF1 AFF3 AFF4 AKAP9 AKT1 AKT2 AKT3 ALDH2 ALK AMER1 ANK1 APC APOBEC3B AR ARAF ARHGAP26 ARHGAP5 ARHGEF10 ARHGEF10L ARHGEF12 ARID1A ARID1B ARID2 ARNT ASPSCR1 ASXL1 ASXL2 ATF1 ATIC ATM ATP1A1 ATP2B3 ATR ATRX AXIN1 AXIN2 B2M BAP1 BARD1 BAX BAZ1A BCL10 BCL11A BCL11B BCL2 BCL2L12 BCL3 BCL6 BCL7A BCL9 BCL9L BCLAF1 BCOR BCORL1 BCR BIRC3 BIRC6 BLM BMP5 BMPR1A BRAF BRCA1 BRCA2 BRD3 BRD4 BRIP1 BTG1 BTK BUB1B CACNA1D CALR CAMTA1 CANT1 CARD11 CARS1 CASP3 CASP8 CASP9 CBFA2T3 CBFB CBL CBLB CBLC CCDC6 CCNB1IP1 CCNC CCND1 CCND2 CCND3 CCNE1 CCR4 CCR7 CD209 CD274 CD28 CD74 CD79A CD79B CDC73 CDH1 CDH10 CDH11 CDH17 CDK12 CDK4 CDK6 CDKN1A CDKN1B CDKN2A CDKN2C CDX2 CEBPA CEP43 CEP89 CHCHD7 CHD2 CHD4 CHEK2 CHIC2 CHST11 CIC CIITA CLIP1 CLP1 CLTC CLTCL1 CNBD1 CNBP CNOT3 CNTNAP2 CNTRL COL1A1 COL2A1 COL3A1 COX6C CPEB3 CREB1 CREB3L1 CREB3L2 CREBBP CRLF2 CRNKL1 CRTC1 CRTC3 CSF1R CSF3R CSMD3 CTCF CTNNA2 CTNNB1 CTNND1 CTNND2 CUL3 CUX1 CXCR4 CYLD CYP2C8 CYSLTR2 DAXX DCAF12L2 DCC DCTN1 DDB2 DDIT3 DDR2 DDX10 DDX3X DDX5 DDX6 DEK DGCR8 DICER1 DNAJB1 DNM2 DNMT3A DROSHA EBF1 ECT2L EED EGFR EIF1AX EIF3E EIF4A2 ELF3 ELF4 ELK4 ELL ELN EML4 EP300 EPAS1 EPHA3 EPHA7 EPS15 ERBB2 ERBB3 ERBB4 ERC1 ERCC2 ERCC3 ERCC4 ERCC5 ERG ESR1 ETNK1 ETV1 ETV4 ETV5 ETV6 EWSR1 EXT1 EXT2 EZH2 EZR FAM131B FAM135B FAM47C FANCA FANCC FANCD2 FANCE FANCF FANCG FAS FAT1 FAT3 FAT4 FBLN2 FBXO11 FBXW7 FCGR2B FCRL4 FEN1 FES FEV FGFR1 FGFR2 FGFR3 FGFR4 FH FHIT FIP1L1 FKBP9 FLCN FLI1 FLNA FLT3 FLT4 FNBP1 FOXA1 FOXL2 FOXO1 FOXO3 FOXO4 FOXP1 FOXR1 FSTL3 FUBP1 FUS GAS7 GATA1 GATA2 GATA3 GLI1 GMPS GNA11 GNAQ GNAS GOLGA5 GOPC GPC3 GPC5 GPHN GRIN2A GRM3 H3-3A H3-3B H3C2 H4C9 HERPUD1 HEY1 HIF1A HIP1 HLA-A HLF HMGA1 HMGA2 HNF1A HNRNPA2B1 HOOK3 HOXA11 HOXA13 HOXA9 HOXC11 HOXC13 HOXD11 HOXD13 HRAS HSP90AA1 HSP90AB1 ID3 IDH1 IDH2 IGF2BP2 IGH IGK IGL IKBKB IKZF1 IL2 IL21R IL6ST IL7R IRF4 IRS4 ISX ITGAV ITK JAK1 JAK2 JAK3 JAZF1 JUN KAT6A KAT6B KAT7 KCNJ5 KDM5A KDM5C KDM6A KDR KDSR KEAP1 KIAA1549 KIF5B KIT KLF4 KLF6 KLK2 KMT2A KMT2C KMT2D KNL1 KNSTRN KRAS KTN1 LARP4B LASP1 LATS1 LATS2 LCK LCP1 LEF1 LEPROTL1 LHFPL6 LIFR LMNA LMO1 LMO2 LPP LRIG3 LRP1B LSM14A LYL1 LZTR1 MACC1 MAF MAFB MALT1 MAML2 MAP2K1 MAP2K2 MAP2K4 MAP3K1 MAP3K13 MAPK1 MAX MB21D2 MDM2 MDM4 MECOM MED12 MEN1 MET MGMT MITF MLF1 MLH1 MLLT1 MLLT10 MLLT11 MLLT3 MLLT6 MN1 MNX1 MPL MRTFA MSH2 MSH6 MSI2 MSN MTCP1 MTOR MUC1 MUC16 MUC4 MUTYH MYB MYC MYCL MYCN MYD88 MYH11 MYH9 MYO5A MYOD1 N4BP2 NAB2 NACA NBEA NBN NCKIPSD NCOA1 NCOA2 NCOA4 NCOR1 NCOR2 NDRG1 NF1 NF2 NFATC2 NFE2L2 NFIB NFKB2 NFKBIE NIN NKX2-1 NONO NOTCH1 NOTCH2 NPM1 NR4A3 NRAS NRG1 NSD1 NSD2 NSD3 NT5C2 NTHL1 NTRK1 NTRK3 NUMA1 NUP214 NUP98 NUTM1 NUTM2B NUTM2D OLIG2 OMD P2RY8 PABPC1 PAFAH1B2 PALB2 PATZ1 PAX3 PAX5 PAX7 PAX8 PBRM1 PBX1 PCBP1 PCM1 PDCD1LG2 PDE4DIP PDGFB PDGFRA PDGFRB PER1 PHF6 PHOX2B PICALM PIERCE2 PIK3CA PIK3CB PIK3R1 PIM1 PLAG1 PLCG1 PML PMS1 PMS2 POLD1 POLE POLG POLQ POT1 POU2AF1 POU5F1 PPARG PPFIBP1 PPM1D PPP2R1A PPP6C PRCC PRDM1 PRDM16 PRDM2 PREX2 PRF1 PRKACA PRKAR1A PRKCB PRPF40B PRRX1 PSIP1 PTCH1 PTEN PTK6 PTPN11 PTPN13 PTPN6 PTPRB PTPRC PTPRD PTPRK PTPRT PWWP2A QKI RABEP1 RAC1 RAD17 RAD21 RAD51B RAF1 RALGDS RANBP2 RAP1GDS1 RARA RB1 RBM10 RBM15 RECQL4 REL RET RFWD3 RGPD3 RGS7 RHOA RHOH RMI2 RNF213 RNF43 ROBO2 ROS1 RPL10 RPL22 RPL5 RPN1 RSPO2 RSPO3 RUNX1 RUNX1T1 S100A7 SALL4 SBDS SDC4 SDHA SDHAF2 SDHB SDHC SDHD SEPTIN5 SEPTIN6 SEPTIN7 SET SETBP1 SETD1B SETD2 SETDB1 SF3B1 SFPQ SFRP4 SGK1 SH2B3 SH3GL1 SHTN1 SIRPA SIX1 SIX2 SKI SLC34A2 SLC45A3 SMAD2 SMAD3 SMAD4 SMARCA4 SMARCB1 SMARCD1 SMARCE1 SMC1A SMO SND1 SNX29 SOCS1 SOX2 SOX21 SPECC1 SPEN SPOP SRC SRGAP3 SRSF2 SRSF3 SS18 SS18L1 SSX1 SSX2 SSX4 STAG1 STAG2 STAT3 STAT5B STAT6 STIL STK11 STRN SUFU SUZ12 SYK TAF15 TAL1 TAL2 TBL1XR1 TBX3 TCEA1 TCF12 TCF3 TCF7L2 TCL1A TEC TENT5C TERT TET1 TET2 TFE3 TFEB TFG TFPT TFRC TGFBR2 THRAP3 TLX1 TLX3 TMEM127 TMPRSS2 TNC TNFAIP3 TNFRSF14 TNFRSF17 TOP1 TP53 TP63 TPM3 TPM4 TPR TRA TRAF7 TRB TRD TRIM24 TRIM27 TRIM33 TRIP11 TRRAP TSC1 TSC2 TSHR U2AF1 UBR5 USP44 USP6 USP8 VAV1 VHL VTI1A WAS WDCP WIF1 WNK2 WRN WT1 WWTR1 XPA XPC XPO1 YWHAE ZBTB16 ZCCHC8 ZEB1 ZFHX3 ZMYM2 ZMYM3 ZNF331 ZNF384 ZNF429 ZNF479 ZNF521 ZNRF3 ZRSR2
Column: 41586_2022_4786_MOESM8_ESM.xlsx-Sheet1-Unnamed_2
Caption: possible oncogenic drivers (dashed line) in one of 17 clonal haematopoiesis genes (Supplementary Table **4**)  Genes used as known clonal haematopoiesis, myeloid malignancy genes or cancer genes

Genes (5): CD19 CD34 CD38 ITGA6 THY1
Column: 41586_2022_4786_MOESM6_ESM.xlsx-Sheet1-Supplementary_Table_S2_Details_of_antibodies_used_for_flow_cytometry_in_the_study
Caption: HPCs (Lin−CD34+CD38+) were also sorted. The antibody panel used is shown in Supplementary Table **2**  Details of antibodies used for flow cytometry in the study

Paper: PMC9177428
